Paper: PMC7072393
Gene lists read by software from the paper's tables and supplementary files (Rummagene). Names were converted to human gene symbols, whatever the organism studied; row order is not kept.

Column: cancers-12-00317.nxml--Gene
Caption: to β2 microglobulin as an endogenous control. The primer sequences used are listed in **Table 1**  Primer sequences for PCRMCT1MCT4GLUT1GLUT3LDHAPKM2PDK1HK218sPDP2CytCGLS1
Genes (8): GLS, PDP2, SLC2A3, PKM, LDHA, SLC2A1, HK2, PDK1
